Paper: PMC5437216
Source: Rummagene, which extracts columns of genes from supplementary tables. Genes are given as human symbols even where the study used another organism, and not in the table's order.

Column: fnmol-10-00151.nxml--E3_ubiquitin_ligases
Caption: Table **1**  Summarizes E3 ubiquitin ligases involved in process of neurodevelopment and promising molecules that have been shown to modulate their activity and retain possible therapeutic potentialAPCCHIPE6APHACE1HRD1Huwe1Nedd4NumbRNF6SAGSCFSmurf1TRAF6UBR1XIAPZNRF1
Genes (11): KITLG, STUB1, TRAF6, HACE1, APC, ZNRF1, UBR1, SYVN1, SAG, XIAP, RNF6
